Paper: PMC5848607
Gene lists read by software from the paper's tables and supplementary files (Rummagene). Names were converted to human gene symbols, whatever the organism studied; row order is not kept.

Column: supp_gr.227181.117_Supplemental_Table_S4.xlsx-Table_S4-Table_S4_Splicing_events_associated_with_overall_and_recurrence-free_survival
Caption: Supplemental Material
Genes (20): KHK NOP56 ARFGAP2 VPS29 MYO1B DCAF6 ISOC2 SLAIN2 ZDHHC16 VEGFB FN1 SNRPA1 MBD1 UGP2 AFMID KLC1 GUSB NUMA1 METTL26 ACP1

Column: supp_gr.227181.117_Supplemental_Table_S1.xlsx-Table_S1-Table_S1_Splicing_events_detected_in_11_pairs_of_adjacent_normal_liver_samples_versus_HCCs
Caption: Supplemental Material
Genes (247): TOR1AIP2 COX20 DMD NUMB LTBP3 BAIAP2 GLUL MR1 CDC14B MOCS1 MYO1B POSTN IQCJ-SCHIP1 SLC17A9 KHK RIF1 UPP1 ZCCHC7 ASGR2 FIP1L1 MAP4K3 EVI5 PREPL DEF8 ALKBH2 CELF1 ATG9A RAPH1 SEPTIN6 ICE2 SLC2A8 ARID4B DIS3 TCF20 MAGIX NFYC MICU1 ATXN1 NUMA1 GUSB GIGYF2 NFE2L1 PUM2 CAMLG ADGRL2 CCNL2 ATXN2 CTNNB1 SMARCB1 ADAM15 ABLIM1 YIPF1 TUSC3 CDHR5 XAF1 SLC17A3 ARFGAP2 ACSM2B TMBIM6 SORBS1 MBD1 ADHFE1 PAN2 FAM107B METTL26 ACP1 CASP9 CEACAM1 SIGIRR SLC7A9 MLH3 SEC31A ADGRF5 RNF146 FLNA MPDZ MED4 CYP4F3 SRPK2 ABCG5 NSMF INO80E UAP1 HNF4A CIMAP1B TRIP12 LRRFIP2 PDZK1 HGSNAT ACIN1 PAPSS2 ZDHHC16 SLC25A16 PROS1 PTPN3 P4HA1 GOLGA4 MACF1 POC1B MAPKAPK5 SIRPA PHACTR4 TCAF1 FN1 SORBS2 PDCD10 INSR EEF1AKMT1 VEGFB ISOC2 RPP30 USO1 ECHDC2 RAB40B WDR59 SLAIN2 ZBTB7B ST3GAL1 USF2 URI1 SLC7A2 N4BP2L1 DCAF5 TPD52L2 RPS24 CASK PRDM2 SLC38A9 HMGB1 SLC37A3 NIPA2 MINDY1 SLC25A39 ADGRG6 PRKDC IMMP1L PSD4 CCNT2 IGF1 MTSS2 WSB1 ZZZ3 ZFAND1 KIF12 NCOR2 ASPH STOML1 TATDN1 FNBP1 ADORA2A THOC2 ENTR1 SPPL2A MTHFD2L NCOA2 ARHGEF10L CHID1 KANSL3 CANT1 ZNG1B PICALM DCAF6 TMEM68 SETD4 FRA10AC1 CREM RESF1 SNRPA1 CEP290 AFMID RFC1 SLC39A14 DNAJC19 PCM1 BIN1 FBXO44 MGLL PCSK6 UGP2 TANGO2 CFHR2 PGPEP1 TRIP10 MANEAL APLP2 EXOC7 CYP4A11 ERLIN1 OPA1 SLMAP PI4KB UBXN2B LRP5 FYRD1 HEMK2 MLPH RNF115 FLNB CAMK2D COBLL1 NR1I3 DENND2B NDUFAF1 MBNL1 TMEM45A PROZ METTL25B PEMT NUDT7 AFDN GPRC5C FBXO4 CCDC51 THNSL2 MAPDA VEGFA TARS2 LARP1B F7 NASP SREK1 AKAP7 NAXD CCDC50 SLK EIPR1 PCYT2 AGXT2 DOLPP1 SLC17A4 CAPN7 ARHGEF7 PBX3 PRMT2 ERBIN RGN NEU4 CCDC126 ATP2C1 PPP1R12A SMC5 GOLGA2 SLC29A1 GPCPD1 ADD3 RGS14 MPHOSPH8

Column: supp_gr.227181.117_Supplemental_Table_S3.xlsx-Table_S3-Table_S3_Splicing_events_detected_in_50_adjacent_normal_liver_samples_versus_371_HCCs_from_TCGA
Caption: Supplemental Material
Genes (130): GUSB TARS2 SLC17A9 LRRFIP2 RPAIN ARHGEF10L MRPL55 UGP2 CEACAM1 NDRG2 UBE2D3 REPS1 DTX2 CREM ZFAND1 ADAM15 TATDN1 INO80E EGFL7 PPIL2 RPL6 METTL26 CHID1 MCRS1 SGSM3 LTBP3 PICALM RPL8 BLNK COX20 PSME3IP1 SRP9 DRG2 IRF3 ODF2 ECHDC2 TTC8 ACP1 KIFC3 IP6K2 EHBP1 MYO1B GOLM2 PPRC1 NDEL1 NUMB ZDHHC16 ARL16 CCNL2 PPHLN1 BMP1 SYNE4 ARFGAP2 TMEM175 KHK MYO9B NR1I3 BAIAP2 NUMA1 RAB17 HLA-C VEGFB BIN1 GOLGA4 PRKDC TCF20 BCAP29 ABCB4 EXOC7 VEGFA CDHR5 RGN DGUOK UPP1 MAGIX PCYT2 PEMT TACC2 METTL5 GLTPD2 LETMD1 NCOR2 OPN3 ISOC2 NF2 SLC39A14 USO1 LGALS9 UPB1 GOLGA2 DCAF6 MTCH1 PGLYRP2 SMARCB1 APLP2 UAP1 CD44 PCSK6 DHRS4L2 CYP4A11 PGPEP1 FN1 CTNNB1 AFM ADHFE1 SLAIN2 TSC22D4 AFMID PIGQ DNAJC19 YBX3 ARHGEF11 KTN1 AP2B1 ANXA2 NASP METTL25B ASPH SNRPA1 MACF1 PI4KB HPS1 THNSL2 TM2D3 THOP1 ALDH8A1 NUDT7 YIPF1 RPS24 CFHR2

Column: supp_gr.227181.117_Supplemental_Table_S2.xlsx-Table_S2-Table_S2_Splicing_events_detected_in_119_non-HCC_liver_samples_GTEx_versus_16_liver_cancer_cell_lines
Caption: Supplemental Material
Genes (782): FUS N4BP2L2 METTL26 MRRF FYRD1 PARP12 CDK5 MTMR14 PAXBP1 PARP2 CTNNB1 SLC37A4 FAM76B TIMM50 BUD23 TMEM184A AKT2 TSPAN9 PANK4 ACTR1A BCS1L ACTL6A C11orf24 CLASRP SRA1 CNBP VPS16 SZRD1 BPTF VEGFB UBE2V2 SHMT1 TRA2B PRKRA PCGF3 KMT2C INTS11 AMPD2 TTC8 ARFGAP1 ATP6V0E1 ANKRD10 IL17RC ENTR1 BLOC1S2 NT5C3B CYTH1 RPL18A TBC1D9B SDHC CLK1 MUS81 TCIRG1 MXRA7 SHLD2 ARHGEF40 PRPF38B PCNP SEC16A FLNB DNAJC10 GANAB BCL7B MGRN1 ECHDC1 TOP3B MPP1 SNRNP70 ILKAP GNAS ZNF688 ASNSD1 HSD17B7 RBCK1 RGS12 AP1B1 ZNF76 CDK5RAP1 SLC9B2 SUN2 CAMKK2 IMPA1 PTS ABHD17A NDUFAF5 NCOA4 SORBS2 EFHD2 MCCC2 DERL2 MBNL2 CACYBP IP6K2 SLC35A2 STAT6 AASS DDX17 SETD2 ARFGAP2 PRKCSH NFE2L1 ATAD3B DPH7 MRPL33 HNRNPDL POLR2F HNRNPD NOC2L PHYKPL OCEL1 ZC3H14 EPN1 STOML1 INTS3 BIN1 ZBTB7B OCIAD1 ZFAND1 CCDC50 CLDND1 LRRFIP2 SMYD2 LAMP2 CMC2 MAPKAPK2 DCAF6 TPST2 SLC39A14 NUDT9 FAM193B CCM2 SELENOP DAXX LYPLAL1 PDIA5 BOD1 COA1 DGUOK NDUFA12 FNBP4 WIPI2 TRMU IRF3 ABHD11 SCP2 SLC50A1 MRPL22 PRMT7 NADK SLC67A1 RALGAPA1 PDCD10 DAZAP2 NTMT1 SIDT2 PPP6R2 PTPN3 MIX23 PUF60 BIRC6 QDPR SCAP RPH3AL FGFR3 BAG6 INO80B ETHE1 PEMT PHF8 HNRNPH1 RPSA D2HGDH SP140L NDRG2 PPIL2 LTBP3 DNAAF2 PNPLA4 TPM2 CXXC1 POT1 SGSM2 WDR59 MAP3K4 ZMIZ2 MYO1B PIGQ SYNRG HRAS RCOR3 INO80E ACBD4 GPBP1 TMEM14C EXOSC1 EDEM2 ATG12 PC NSMCE1 MICU1 DUS3L POP5 CDC42BPB TATDN1 RPS24 ULK3 TELO2 COX7A2 TM7SF3 GORASP1 USF2 HERPUD2 UBE2B TPRA1 CDK2AP2 SELENOW RAB1A NACA ERI3 DAZAP1 UPF3A ANXA11 TNIP1 PPP2R5C APEH TCF20 NDUFV3 LSM14B PFDN5 SPAG9 FHIP1B EIF3B HDIP1 UGP2 VAMP8 CELF1 ATP13A3 CENATAC SLC39A4 USP36 TEX264 DHODH FIP1L1 FPGS SFXN4 ATP6V0D1 MRPS10 TOM1L1 CTPS1 THOP1 KTN1 ASCC2 PSME3IP1 FAM234A SLC66A2 ODF2 MON2 HARS1 TSLIG1 STK25 C1orf52 IFFO1 MYNN CIZ1 VRK3 CDC25B KARS1 CAST DNAJC19 STRN4 ATG4D NR1H3 TARS2 CDV3 HNMT ACP6 ITPA KAT2A HERC4 CDIPT ATXN2 DGCR6L COX20 MARK3 NUMA1 RUSF1 PLD3 YDJC UBE2D3 PHF14 DMAC2 IMMP1L BID NUMB RUFY3 MVK POFUT2 ANAPC11 TCERG1 CRELD1 HSP90AB1 ACAD10 CCDC59 CLK3 SRSF6 AKAP17A P4HB PPARA ATP6AP2 MAPKAP1 MACF1 PGPEP1 EIF4H S100A4 NAT9 AKR1A1 AFDN PLXNB1 E2F4 SUPT20H LSM14A TPM1 NAGK GALE JOSD2 TJP2 TMEM161A RPL6 RPS9 AFMID MAN2A2 TAPBP BRD1 BAX LLGL2 APIP PLEKHM2 YTHDF2 CAMLG ARHGAP17 RASSF7 LGALS1 MYO9B CPSF7 MARK2 DNAJC8 NASP TSPAN17 TRMT11 USO1 TLE1 VPS41 NADK2 BAIAP2 KIFC3 PHF1 FASTK NUP85 DNM2 BRD8 IL6R NBPF9 TRA2A CYB5A NAP1L1 PIN4 CHD1 KAT5 KHDC4 MGST1 PICALM MPHOSPH9 TIMM17A CSDE1 UFD1 FIBP MTO1 ETFA RBM10 CARS1 RPS3A RBM6 SH2B1 MAN2C1 CMC1 KANK1 ACP1 MTSS2 SPPL2A GUCD1 PEX5 HNRNPH3 PAXX AKIP1 UAP1 ZMAT5 ENGASE MTCH1 ENKD1 ARIH2 TRMT1 RPS16 AHNAK BCLAF1 CHD1L ECI2 ATP13A1 ING4 B4GALT4 UBAP2L WSB1 TRAPPC3 APOE NFYB ARL16 CHID1 CCT7 SRSF11 SMC6 NUP88 PPHLN1 CD99L2 CCDC14 SRSF3 TCF7L2 METTL17 HIGD1A SF3B1 ST7 AKAP8L MYO19 SCMH1 HEXD RPS15 PGAP2 TSG101 DCUN1D5 PDHB PCNT SRRT MLST8 BCAR1 PTPN2 SSH3 IDNK MRPS33 TRAPPC10 CD47 TMEM39A DHX34 LETMD1 ASL FDPS OGA CYP2R1 STARD3 USP15 YWHAE SMARCB1 PARD3 ABHD4 WAC LUC7L ELOC COL27A1 CAD ARHGEF10L MRI1 SHFL TSC22D4 HSF4 NADSYN1 SFXN5 TSC2 FIS1 SPTAN1 GUK1 HNRNPA2B1 ILF3 CHCHD7 HLA-C DDX55 SCAMP3 DDX39A INF2 MRPL55 RBFOX2 EIF4E2 TARBP2 NDEL1 TANGO2 PLOD3 LTBP4 AXIN1 PSMA4 WDR26 EMP3 PDXDC1 GOLGA2 FBXO7 NAB2 STEAP3 PKIG SRSF10 DHRSX PRMT1 ASPH NDUFA5 RNPS1 ZNF444 YBX3 MTARC2 AKAP8 RFXANK EXOSC8 WBP2 CAPN10 POLDIP3 POLR3GL DDX46 TARBP1 SCPEP1 TMEM175 SETX QPRT TMEM254 LRRC28 NOSIP RAD1 CRYZ SAFB2 RSRP1 ENOSF1 GOLGA4 TCP1 MAGED2 TARDBP RAP1GAP NFKBIL1 AOPEP RPRD1A GIPC1 FOXP4 ALDH3A2 ANAPC5 NMRK1 SIRT6 CTTN LAMTOR3 PLEKHA1 HNRNPM PRMT2 MPV17 WDR73 P3H1 CASP9 SHKBP1 MRPL48 CMTR1 PGS1 BPHL DEF8 BMP1 NT5DC1 DCUN1D4 PLSCR1 PACSIN3 ACTN1 MORF4L2 ABCB8 MIF4GD ITSN2 TCF3 STK3 PTK2 MTA1 PI4KB OGT ADAM15 SLC25A20 ABTB1 STAU1 RNF126 CLK4 FLOT2 ATPAF2 PIP4P1 ECSIT TTC38 JMJD6 PRPF3 RWDD1 RABEPK LPIN3 RESF1 LGMN GLYR1 CIAO2A LSR CAMK2G PAPSS2 FN1 NAXD RPS5 SREBF1 SEC31A PAN2 TPD52 SLC75A1 STX5 SLC39A13 SRSF7 ARHGEF1 ALKBH3 ZNF598 ZNF276 RRBP1 TAX1BP1 KDM5A CASC3 INSIG1 ENTPD6 SMPDL3A MBD1 SRSF5 CYBC1 SGSM3 DBNL COX6C MPHOSPH8 ELOVL1 POP4 CACFD1 GRB14 ABHD3 SLC22A5 MMS19 SEC11A AP2S1 G6PC3 OSBPL9 COMT DMTF1 ERCC1 TMEM234 PTBP1 BCAP29 SMPD4 NQO2 TRIP10 GTF3C1 DHRS11 PLEKHA4 NSUN5 SIGIRR SLC9D1 SUN1 PPP1R21 KHK PLA2G12A RPS11 MOCS1 MATCAP1 ATP5MJ CNP GUSB CARD19 FBXO44 SLAIN2 EIF3E HIKESHI TPD52L2 SHMT2 YIPF1 NISCH TXNRD2 APP APTX RALGDS GSTM4 CCNL2 PCYT2 MTIF3 RBM42 ITGB1BP1 ACOX1 RPAIN DDX23 MAEA HSP90AA1 TPRKB SKIC2 HNRNPC MAP2K2 ZDHHC16 IQCB1 NSFL1C UBE2K FCGRT SH3GLB2 FLNA CCDC90B DRG2 EXOC7 FAHD2A VEGFA PIGT TMEM94 CNDP2 HIBCH SMUG1 ZSWIM7 SYNGR2 GOLM2 ZNG1B NPRL3 SLC25A23 SNRPA1 GPR137 USP21 LENG8 ISOC2 FKBP8 SF1 RRP7A NFIC CWC25 DTWD1 GAK GPRC5C PCSK7 TMEM150A MAPK14 SMG7 ARFIP2 SRSF4 SLC2A8 CDC42SE1 POLR2E PPRC1 TNK2 COMMD4 AIP MFF PPP4R3A H2AZ2 DDAH2 METTL25B SSR2 UBE2J2 EIF3M ARPC2 GDI2 HPS1 MGST2 RBM39 MANBAL DHRS4L2 ANXA7 LTAP1 ACIN1 RPLP0 RIOK3 DTNB CLK2 FRG1 DGLUCY DPP7 CARM1 REPS1 BRD2 APLP2 EHBP1 PIGP ACSS2 TMEM106C FAM3A SMPD1 SLC25A37 ZXDC SUGT1 SLX9
